Source: Rummagene, which extracts columns of genes from supplementary tables. Genes are given as human symbols even where the study used another organism, and not in the table's order.

Genes (5): FGA, HRG, IGFBP3, ITIH4, SNCA
Column: v1.xml-Table_1-Gene_names

Paper: PMC13785083
